Paper: PMC12677464
Gene lists read by software from the paper's tables and supplementary files (Rummagene). Names were converted to human gene symbols, whatever the organism studied; row order is not kept.

Column: jgv-106-02191.nxml-Table_1-Gene_symbol
Genes (12): SDCBP, PPIA, LGALS7, FABP5, DSTN, HSP90AA1, PFN1, ACTB, PKM, ALDOC, ENO1, RPL22

Column: jgv-106-02191.nxml-Table_2-Gene_symbol
Genes (17): LPL, RAP1A, ALDOC, CLTC, ACTB, RPL7A, CLU, ACAT2, GAPDH, APOE, CCT3, GDI2, CCT6A, ITGB1, RPL10A, GPI, ACTN1

Column: jgv-106-02191-s002.xlsx-Table_S1-Unnamed_6
Genes (132): ALDOC, FDPS, DSG1, CCT7, TPM3, LCP1, RPS25, ITGA2, APOE, SEPTIN6, CD63, PYGL, AGT, TCP1, CALML5, ALB, SEPTIN7, PFKP, FABP5, SNRNP200, TLN1, RAP1A, LDHB, CCT5, RAB7A, RGN, APOA1, FLOT1, GNB1, PDCD6, ITGA3, ARPC4, CORO1C, PFN1, HSPA5, SERPINB12, GSTP1, RPL7, ARF6, GAPDH, WDR1, RPS18, PTPRJ, RAB11B, CCT3, RPL7A, PDCD6IP, CS, EIF2S3, UBA52, RPL5, PFDN2, PPIA, JUP, NME2, ACTR2, DSP, MYH9, EPPK1, ITGA4, OXCT1, CLU, HSPB1, ACTN1, LGALS7, GSN, LPL, TPI1, GLIPR2, RAC2, RPL12, ARF3, ENO1, XPNPEP1, TKTL1, EHD3, RPL10A, PTPRC, DDX39B, CAPZA2, SEPTIN9, UBA1, FASN, CAP1, ACTB, ANXA1, RPS16, GPI, FERMT3, YWHAQ, ATIC, RPLP0, SERPINA10, AHCY, GDI2, SERPINF1, CLIC2, CAPZA1, MSN, PPIE, ACAT2, FLNB, SLC1A4, CFL2, FOXG1, ATP1A1, EIF4A2, ITGB1, ANXA2, CCT8, ASPRV1, MDH2, TALDO1, YBX1, DSTN, BROX, PKM, CCT2, CCT4, TFR2, CCT6A, EEF2, CLTC, RPL18A, HSP90AA1, SDCBP, LRG1, RPS13, PGAM1, ASNS, SPP2, MVP

Column: jgv-106-02191-s002.xlsx-Table_S2-Unnamed_6
Genes (189): PTPRJ, KPNB1, CCT7, CAND1, IGSF9, KIF23, THBS1, CCT4, YWHAQ, RAP1A, PFDN2, RPL30, ALDOC, TCP1, APOA1, ACTN1, CSE1L, FDPS, RPL5, CAP1, CIT, CSNK2A1, GNB1, GSTM2, PFKP, SEPTIN7, RPL27, PA2G4, PPIE, CSTA, ARHGDIA, RPS7, RPL23A, CAPG, GOT2, KPNA2, ITGB1, FLNB, VCP, RACGAP1, RPL10A, RPS15A, RPL22, CAPZA2, ARF6, HSPD1, ALAD, OTUB1, ALB, VCL, RPS8, AKR1A1, TUBB3, DSTN, RPS19, VIM, MDH1, LCP1, HSP90AA1, RPS20, RPS10, ITGA2, LDHB, PRDX1, ATP1A1, ACTB, GNA13, ITGA3, NME2, HSPA5, TKTL1, RPS17, EEF1G, AHCY, ACTR3, THYN1, CCT6A, TOP2A, GPI, DKC1, RPL38, UBA1, CCT5, HSPE1, MDH2, RPS5, EIF4A2, TALDO1, ERH, RPS6, SLC1A4, NPEPPS, MSN, GDI2, RPL13, SEPTIN6, TPM3, PKM, CCT8, SF3B3, LPL, AARS1, EEF1A1, TPI1, LDHA, FOXG1, CCDC80, ATIC, RPS25, RPS4X, CFL2, RPS16, CCT3, ALDOA, SYNCRIP, GMFB, RPL7, OXCT1, SOD1, TFR2, PAICS, HSP90B1, RAC2, NAPA, PPIA, RUVBL1, RPS13, SHCBP1, DYNC1H1, RAB11B, VPS35, YBX1, PDIA6, HSPA4L, CS, RPL7A, RPL3, HMGB1, RPL12, CLTC, GNAI2, HSPA9, KIF4A, ACAT2, PABPC1, NPM1, RPL23, ACLY, PGAM1, RAB7A, RPL4, CLU, IQGAP3, GAPDH, ARF3, EEF2, NAP1L1, PTPRC, RPS3A, MYH9, PSME1, PFN1, RPS14, CLIC2, ENO1, PDIA3, PEBP1, RPLP0, CCT2, HSPA2, VDAC2, APOE, COPA, PGD, RPL21, CAPZA1, RACK1, STIP1, RPL18A, ACTR2, RPL6, CAPZB, PRC1, ARPC4, MTHFD1, FASN, ARPC3, CORO1C, RPS18

Column: jgv-106-02191-s002.xlsx-Table_S3-Unnamed_6
Genes (230): CORO1C, RPL6, ASPRV1, ARF6, ERH, CS, APOE, RPS5, CAPG, CSTA, MDH1, HSPD1, RPS14, CCT8, EIF2S3, KPNB1, CAND1, PA2G4, PTPRJ, ACLY, GNB1, ARHGDIA, PGAM1, RPL12, HSPA5, ITGB1, MVP, ALDOA, BROX, RPS18, PRDX1, AHCY, RACGAP1, RPS19, HSPE1, PFN1, ANXA2, DSG1, FLOT1, PFDN2, ARPC4, PDIA6, EEF1A1, MSN, SEPTIN9, SNRNP200, SF3B3, RAB7A, CAPZA1, EIF4A2, GSN, PPIE, VIM, HSP90B1, NME2, ACTR2, PGD, LCP1, CCT2, RPL13, MDH2, CCT4, ACTN1, PDIA3, LRG1, SEPTIN7, RAC2, RPL27, TOP2A, CCT5, NPEPPS, AARS1, CCDC80, CCT7, RPL23A, UBA52, ARPC3, FERMT3, RPS8, IQGAP3, CSNK2A1, RPL30, KIF23, RPS6, PYGL, PSME1, SHCBP1, TLN1, GNAI2, TFR2, PAICS, CAP1, TPM3, RPL23, SERPINB12, ITGA4, SDCBP, DSTN, CAPZB, HSP90AA1, RPL38, AGT, GSTP1, KIF4A, JUP, TCP1, GPI, CSE1L, CD63, CLIC2, ITGA2, GSTM2, GDI2, ATIC, TUBB3, GOT2, WDR1, DYNC1H1, ACTR3, RPL7, EPPK1, CLU, LDHB, PDCD6IP, NPM1, DSP, RPS3A, SLC1A4, SOD1, SERPINA10, SERPINF1, NAP1L1, ACAT2, CFL2, ATP1A1, XPNPEP1, RPL5, RPS13, AKR1A1, LPL, LDHA, RPS10, SEPTIN6, COPA, ASNS, HMGB1, CIT, DKC1, RPL3, EHD3, FABP5, LGALS7, CLTC, RUVBL1, APOA1, DDX39B, VPS35, EEF1G, RPS16, RPS20, RGN, ALAD, PEBP1, YBX1, STIP1, PPIA, RPS17, FDPS, HSPA2, VCL, CCT6A, ENO1, SYNCRIP, RPS15A, MTHFD1, PABPC1, OTUB1, RPS25, ANXA1, RPL4, PKM, ARF3, UBA1, PFKP, RPS7, NAPA, GAPDH, PRC1, PTPRC, TALDO1, EEF2, RPLP0, FASN, HSPB1, ACTB, ITGA3, GMFB, ALB, RPL10A, HSPA4L, IGSF9, CAPZA2, SPP2, KPNA2, RPL7A, THBS1, THYN1, MYH9, OXCT1, VDAC2, TKTL1, GNA13, PDCD6, RAP1A, CCT3, ALDOC, RACK1, FLNB, GLIPR2, HSPA9, RPL18A, RPL22, FOXG1, RPL21, RPS4X, TPI1, RAB11B, CALML5, VCP, YWHAQ
